Paper: PMC9465995
Source: Rummagene, which extracts columns of genes from supplementary tables. Genes are given as human symbols even where the study used another organism, and not in the table's order.

Column: Table2.XLSX-valid_targets_of_compounds-Symbol; Table2.XLSX-putative_targets_of_KXF-Symbol; Table1.xlsx-valid_targets_of_compounds-Symbol; Table1.xlsx-putative_targets_of_KXF-Symbol
Caption: Click here for additional data file
Genes (224): CYP3A4, STAT1, RELA, OPRD1, IL2, IFNG, PRKCA, MAPK8, CYP1A1, CCNA2, MCL1, IL4, CLDN4, PTGS2, CYP1A2, FOSL2, CHRM5, BIRC5, CHEK2, CCL2, CXCL10, NUF2, HK2, MAOB, NPM1, ALOX5, AR, DIO1, RXRA, SELE, POR, HSD3B2, NOX5, FOSL1, ADCY2, RAF1, MPO, DGAT2, COL3A1, JUN, PLAU, MMP2, CTSD, RB1, SLC6A3, NR1I3, NCOA2, NCOA1, GSK3B, CASP7, STAT3, PRSS1, PPARA, IGF2, AHR, EGLN1, NR3C2, PCOLCE, NCF1, NFE2L2, ESR2, CAT, MDM2, PTGER3, ERBB3, CDKN1A, ECE1, SOD1, MAPK14, CHRNA2, MTOR, EDNRA, GSTM1, ABCG2, NR3C1, CALCR, BAX, EGF, BCL2L1, PSMD3, CASP9, PLAT, ITGB3, MMP3, TP63, MTTP, ACHE, COL1A1, NR1I2, CXCL8, ADRB2, CASP8, LYZ, ADRA2C, ATP5F1B, HAS2, PPP3CA, PCNA, PTGS1, CXCL2, PON1, ADRA1D, ERBB2, ELK1, F7, CHRM3, DRD5, AHSA1, MYC, ICAM1, IGFBP3, GABRE, HSF1, PRKCB, KCNH2, GABRG3, AKT1, HSPB1, OPRM1, TNFSF15, ODC1, DCAF5, CHUK, OLR1, CHRM2, DUOX2, NFKBIA, GSTM2, PKIA, GJA1, ADH1B, NOS2, APP, GABRA1, PARP1, MMP9, ADRA2B, F3, CXCL11, MAPK1, PYGM, MET, IL1B, CASP3, SLC6A2, RUNX1T1, TOP1, GSTP1, RXRB, VEGFA, HTR3A, HMOX1, APOD, HIF1A, ESR1, PGR, VCAM1, E2F1, TDRD7, ADH1C, CRP, ADRA2A, PPARD, SLC2A4, SCN5A, CD40LG, ADRB1, NQO1, NOS3, PTGES, EDN3, ACACA, EGFR, CHEK1, TOP2A, CHRM4, THBD, TYR, MAP2, DRD2, PPARG, FOS, MGAM, IKBKB, CHRM1, AKR1C3, CCNB1, CCND1, CYP1B1, ADRA1B, RASA1, ADRA1A, HSD3B1, ACP3, NFATC1, IL1A, GRIA2, BCL2, PARP4, RASSF1, MMP1, NPEPPS, KDR, EIF6, SULT1E1, ALOX12, AKR1B1, IL6, APOB, RUNX2, ABCC2, CYCS, PLA2G4A, IL10, FASN, MT-ND6, IRF1, SLPI, SERPINE1, CAV1, SPP1, INSR, SLC6A4, E2F2

Column: Table2.XLSX-overlapped_genes-Symbol; Table2.XLSX-PPI_node_degree-overlapped_gene; Table1.xlsx-overlapped_genes-Symbol; Table1.xlsx-PPI_node_degree-overlapped_gene
Caption: Click here for additional data file
Genes (58): SERPINE1, RAF1, COL3A1, ERBB3, DRD2, PPARG, IFNG, CAT, ADRB1, KCNH2, CASP9, MYC, MAPK1, HMOX1, ADRA1D, IL4, VEGFA, ADRB2, CD40LG, NOS2, CASP3, IGF2, CCL2, IL2, STAT1, PPARA, MAPK14, ECE1, ADRA2C, MMP3, NOS3, SOD1, CXCL8, IL1B, IL10, ERBB2, FOS, STAT3, SCN5A, IL6, CRP, ESR1, MMP2, GJA1, COL1A1, APOB, EGFR, MMP1, CHRM2, CYCS, NR3C2, SPP1, MMP9, ICAM1, THBD, EDNRA, CAV1, VCAM1

Column: Table2.XLSX-PPI-node1; Table1.xlsx-PPI-node1
Caption: Click here for additional data file
Genes (56): CASP3, STAT1, DRD2, ECE1, VEGFA, CAT, SPP1, NOS2, COL1A1, IL4, IL10, GJA1, FOS, ADRA2C, APOB, NR3C2, SOD1, ADRA1D, SERPINE1, IL2, ICAM1, MMP1, NOS3, IL1B, IL6, ADRB2, EDNRA, CXCL8, MYC, ERBB3, MMP9, STAT3, CD40LG, EGFR, PPARG, CASP9, CYCS, ESR1, CHRM2, HMOX1, RAF1, THBD, COL3A1, ERBB2, PPARA, MMP3, VCAM1, ADRB1, SCN5A, IGF2, MAPK14, IFNG, CRP, MMP2, CAV1, CCL2

Column: Table2.XLSX-PPI-node2; Table1.xlsx-PPI-node2
Caption: Click here for additional data file
Genes (53): HMOX1, CAT, IL10, KCNH2, MAPK14, PPARA, STAT1, ERBB3, IFNG, MAPK1, ADRB2, NOS2, SOD1, CASP3, CASP9, IGF2, PPARG, COL1A1, ERBB2, THBD, IL6, VCAM1, SERPINE1, IL2, ICAM1, MMP9, SPP1, RAF1, FOS, EDNRA, CRP, CD40LG, MMP1, MMP2, ECE1, IL4, GJA1, CAV1, STAT3, CXCL8, MMP3, VEGFA, CYCS, EGFR, DRD2, IL1B, COL3A1, ADRA2C, ESR1, CCL2, NOS3, NR3C2, APOB
